Gene lists read by software from the paper's tables and supplementary files (Rummagene). Names were converted to human gene symbols, whatever the organism studied; row order is not kept.

Genes (2324): ABAT, ABCA3, ABCA8, ABCB8, ABCB9, ABCC5, ABCD4, ABHD18, ABHD6, ABLIM1, ABLIM2, ABR, ABRAXAS2, ACAP2, ACAT2, ACIN1, ACOT11, ACOT2, ACOT6, ACP7, ACSBG1, ACSF3, ACSS2, ACTR2, ACTR3, ACVR1B, ACYP2, ADAM11, ADAM19, ADAM23, ADAMTS10, ADAMTS13, ADAMTS9, ADARB2, ADCK1, ADCK5, ADCY2, ADCY3, ADCY5, ADCY9, ADD3, ADGRB1, ADGRB3, ADGRL2, ADGRL3, ADK, ADNP, AEBP2, AFDN, AFF3, AFF4, AFG2A, AFMID, AGAP1, AGBL4, AGBL5, AGFG1, AGO3, AGO4, AGPAT4, AGTPBP1, AHCYL2, AHDC1, AHI1, AHSA1, AIG1, AK5, AKAP12, AKAP19, AKAP6, AKIRIN1, AKT3, ALDH1L1, ALDH2, ALDH3A2, ALG8, ALKBH1, AMBRA1, AMN1, AMPH, AMZ2, ANAPC16, ANAPC5, ANAPC7, ANGEL1, ANGPTL4, ANK2, ANK3, ANKDD1A, ANKH, ANKMY2, ANKRD11, ANKRD12, ANKRD13A, ANKRD16, ANKRD17, ANKRD24, ANKRD26, ANKRD29, ANKRD30BL, ANKRD36B, ANKRD36C, ANKRD44, ANKRD52, ANKS1B, ANXA6, AP1M1, AP1S3, AP3B2, AP4S1, AP5B1, APBB2, APC, APCDD1, APOL1, APOL6, APOO, APP, APPL2, ARAP2, ARFGAP2, ARFGEF2, ARHGAP22, ARHGAP24, ARHGAP26, ARHGAP31, ARHGAP32, ARHGAP35, ARHGAP39, ARHGEF3, ARHGEF40, ARHGEF7, ARHGEF9, ARID1A, ARID2, ARID4A, ARID4B, ARIH1, ARIH2, ARK2N, ARL10, ARL4C, ARL8A, ARPC2, ARPC3, ARPP19, ARSD, ASAP1, ASB3, ASH1L, ASH2L, ASIC2, ASIP, ASL, ASPHD1, ASPSCR1, ASS1, ASTN2, ASXL1, ATAD3B, ATAD3C, ATAD5, ATCAY, ATF2, ATF6B, ATG14, ATG4D, ATOSA, ATP11B, ATP13A2, ATP1B1, ATP1B3, ATP2A2, ATP2B1, ATP5F1A, ATP5MC2, ATP5MC3, ATP5MK, ATP6V0A1, ATP6V0A2, ATP6V1A, ATP6V1E1, ATP6V1H, ATP8A1, ATP8A2, ATP9B, ATPAF1, ATPAF2, ATR, ATRNL1, ATRX, ATXN1, ATXN10, ATXN2, ATXN2L, ATXN3, AUH, AXIN1, AZGP1, B3GALNT2, B3GAT3, B4GALT5, BANP, BASP1, BBC3, BBS12, BCAR1, BCAS3, BCAS4, BCDIN3D, BCKDHB, BCL2, BCL2L14, BCL2L2-PABPN1, BCO1, BCR, BDH1, BDP1, BICD1, BICDL1, BICRA, BICRAL, BIRC6, BLOC1S2, BLTP3A, BLTP3B, BMAL2, BMPR2, BNIP3L, BOLA3, BPNT1, BPTF, BRAF, BRCA1, BRD4, BRF1, BRI3BP, BRINP1, BRSK1, BRWD1, BSDC1, BSG, BSN, BTAF1, BTBD7, BTBD8, BTD, BTF3L4, C10orf95, C11orf58, C12orf76, C14orf119, C15orf40, C17orf100, C17orf67, C19orf12, C1QTNF2, C1RL, C1orf159, C2, C22orf23, C2CD4D, C6orf136, C6orf62, C8orf44-SGK3, C9orf40, CA11, CA13, CA5B, CABIN1, CABP1, CACNA1A, CACNA1B, CACNA1C, CACNA1D, CACNA2D1, CACNA2D3, CACNB1, CACNB2, CACNB4, CACNG2, CACNG3, CACNG7, CACNG8, CADM1, CADM2, CADPS, CADPS2, CALCOCO1, CALN1, CALR, CAMK1D, CAMK2A, CAMK2D, CAMK2G, CAMKK1, CAMKK2, CAMLG, CAMSAP2, CAMTA1, CANX, CAP2, CAPZB, CARD8, CARM1, CARMIL1, CASC3, CASK, CASP10, CASP8AP2, CASTOR2, CATSPERG, CAV2, CBFA2T2, CBX7, CBY1, CC2D1B, CC2D2A, CCAR1, CCDC136, CCDC186, CCDC28A, CCDC3, CCDC32, CCDC57, CCDC88A, CCDC91, CCL3, CCND3, CCNI, CCNYL1, CCPG1, CCSAP, CCSER1, CCT4, CCT8, CD200, CD46, CD47, CDC123, CDC14B, CDC16, CDC27, CDC34, CDC42BPA, CDC42BPB, CDH10, CDH13, CDH18, CDH20, CDH22, CDHR3, CDIP1, CDK10, CDK11A, CDK12, CDK13, CDK5RAP1, CDK7, CDK8, CDKAL1, CDKL1, CDKL2, CDR2, CELA2B, CELF1, CELF2, CELF4, CELSR2, CENPC, CEP104, CEP43, CEP70, CEP78, CEP95, CERS4, CFAP36, CFAP418, CFAP74, CFLAR, CHADL, CHAF1B, CHCHD6, CHD1, CHD5, CHFR, CHID1, CHKA, CHKB, CHL1, CHN1, CHRM3, CHRNE, CHST11, CHST15, CHST6, CHST9, CIAO1, CIAO3, CIMIP5, CINP, CIT, CKAP5, CLASP2, CLASRP, CLINT1, CLIP1, CLIP2, CLK1, CLNS1A, CLPB, CLPP, CLPTM1, CLPX, CLSTN1, CLSTN2, CLSTN3, CLXN, CNGB1, CNNM1, CNOT4, CNOT6L, CNR1, CNST, CNTN5, CNTNAP2, CNTNAP3B, COG1, COG7, COL26A1, COL4A2, COLEC12, COMMD1, COP1, COPG2, COPS4, COPS7A, COPS7B, COQ4, CORO2B, COX18, COX5A, COX7A2, COX7A2L, COX7B, CPA2, CPE, CPEB3, CPLANE1, CPLX1, CPNE1, CPNE2, CPNE5, CPNE7, CPNE9, CPSF3, CPSF7, CPT1C, CRADD, CREBBP, CREBZF, CRKL, CRLF3, CRMP1, CROCC, CRTC1, CRYL1, CRYM, CSAD, CSMD1, CSMD3, CSNK2A1, CSPP1, CSRNP3, CSRP1, CTDSPL, CTNNA1, CTNNA2, CTNND2, CTSB, CUEDC2, CUL9, CUX2, CWF19L1, CYB5B, CYB5R3, CYFIP1, CYP20A1, CYP4X1, CYRIB, D2HGDH, DAP3, DBT, DCAF16, DCAF7, DCAKD, DCC, DCLK2, DDB1, DDHD2, DDX25, DDX46, DDX52, DDX55, DEAF1, DEF8, DENND10, DENND1A, DENND2A, DENND3, DENND4C, DENR, DESI1, DGKB, DGKG, DGKI, DGLUCY, DHFR, DHFR2, DHTKD1, DHX15, DHX30, DIP2B, DIP2C, DIPK1A, DIRAS2, DISP2, DLC1, DLG1, DLG2, DLGAP1, DLGAP2, DMAC2L, DMTN, DNAAF5, DNAAF9, DNAH7, DNAJA3, DNAJC1, DNAJC11, DNAJC18, DNAJC5G, DNM1, DNM2, DNMT3A, DOCK3, DOCK6, DOP1B, DPM1, DPP10, DPP6, DPY30, DPYD, DPYSL2, DPYSL4, DRC4, DRG1, DRG2, DSCAM, DSCAML1, DSE, DST, DSTYK, DTNA, DTNB, DTWD2, DTX1, DUOX1, DYM, DYNC1H1, DYNC1I1, DYNC1I2, DYNC2LI1, DYNLL1, DYRK1A, E4F1, ECE1, ECPAS, ECSIT, EDIL3, EDRF1, EEF2K, EFCAB11, EFHC1, EFNA5, EFR3B, EHBP1, EHMT1, EIF1AD, EIF2AK1, EIF2B1, EIF3D, EIF3E, EIF3J, EIF3K, EIF3L, EIF4G3, ELAPOR1, ELAVL3, ELF2, ELP1, ELP2, EMCN, EML2, EML6, EMX2, ENKUR, ENOSF1, ENOX1, ENSA, ENTPD3, ENTR1, EPB41L1, EPB41L2, EPB41L3, EPC1, EPHA4, EPHX4, EPN2, EPRS1, ERBB4, ERC1, ERC2, ERCC1, ERCC2, ERCC3, ERGIC1, ERH, ESYT2, EWSR1, EXOC1, EXOC6, EXOC6B, EXOG, EXOSC10, EYA3, EZH1, FADS2, FAF1, FAHD2B, FAM107A, FAM117B, FAM120B, FAM135B, FAM13B, FAM168A, FAM168B, FAM171A1, FAM174B, FAM185A, FAM193A, FAM20B, FAM221A, FAM222B, FAM228B, FAM234A, FAM81A, FAM86B1, FAM86B2, FAR1, FARS2, FASN, FASTK, FAXDC2, FBLN7, FBXL12, FBXL13, FBXL16, FBXL2, FBXL20, FBXL4, FBXO11, FBXO16, FBXO2, FBXO21, FBXO28, FBXO33, FBXO42, FBXW8, FCHO1, FCHSD2, FDPS, FECH, FEZ1, FGF12, FGF13, FGF14, FGFR1, FITM2, FKBP5, FKRP, FLOT1, FLRT2, FLYWCH1, FMN1, FMN2, FMNL2, FMO5, FN3K, FNBP1, FOCAD, FOXO1, FOXO3, FOXQ1, FRMD4A, FRMD5, FRMD6, FRMPD4, FRRS1L, FSCN1, FSTL4, FTSJ1, FUBP3, FUT2, FXR1, FXYD7, FYN, G2E3, G3BP2, GAA, GABBR2, GABPB2, GABRB3, GABRD, GALNS, GALNT11, GALNT7, GALNT8, GAP43, GAPVD1, GARNL3, GART, GATC, GBF1, GDAP1, GDAP1L1, GDPD1, GFM2, GFOD1, GGA2, GGNBP2, GGT5, GIGYF2, GINS1, GIPC1, GIPC2, GK, GLB1L2, GLCCI1, GLDN, GLG1, GLIS3, GLOD4, GLRX3, GLYR1, GMCL1, GMPS, GNA11, GNAI3, GNAO1, GNAQ, GNB1, GNB4, GNG7, GNL3L, GNPDA1, GNPNAT1, GNS, GOLGA3, GOLGA4, GOLGA8B, GOLM2, GOLT1B, GON4L, GOT1, GPALPP1, GPATCH2, GPATCH4, GPATCH8, GPBP1, GPC5, GPHN, GPI, GPM6A, GPM6B, GPN2, GPR107, GPR137C, GPR26, GPRC5B, GPT2, GRAMD1B, GRAMD2B, GRB2, GRIA1, GRIA2, GRIA3, GRIK2, GRIN2A, GRIP1, GRIPAP1, GRK3, GRK4, GRM5, GRM7, GRSF1, GSDMB, GSE1, GSPT1, GTF2H3, GTF2I, GTF3C2, GYS1, H2AC21, H2BC18, H3-3A, H6PD, HABP4, HACD3, HADHA, HAGH, HAMP, HAVCR2, HDAC5, HDGFL3, HDIP1, HEATR3, HEATR5B, HECTD4, HECW1, HERC1, HERC2, HGS, HGSNAT, HINT1, HINT3, HIP1, HIPK2, HIPK3, HIPK4, HLA-B, HLA-DRB1, HLA-E, HM13, HMBOX1, HMCES, HMG20A, HMGB1, HNRNPC, HNRNPH1, HNRNPLL, HNRNPM, HOMER1, HOOK3, HP1BP3, HPRT1, HPS4, HPSE2, HRH2, HS1BP3, HS2ST1, HS3ST4, HS6ST3, HSD17B11, HSD17B14, HSF1, HSP90AA1, HSP90B1, HSPA4, HSPA4L, HSPA9, HSPBP1, HSPD1, HTT, HUWE1, HYAL1, HYCC2, ICA1, ICA1L, IFNGR2, IFT172, IFT52, IFT56, IFT81, IGBP1, IGF1R, IL17D, IL1RAPL1, IL3RA, INHA, INPP1, INPP5B, INSR, INTS15, INTS3, INTS8, IPO5, IPO7, IQCE, IQCJ-SCHIP1, IQCK, IQSEC1, IRAK4, ISG20L2, IST1, ITGA3, ITGB1BP1, ITIH2, IVD, IWS1, JAKMIP3, JMJD1C, KALRN, KANSL1, KANSL1L, KANSL3, KANTR, KAT2B, KAT6B, KAT8, KATNBL1, KAZN, KCNB1, KCNB2, KCNH4, KCNIP4, KCNJ14, KCNJ6, KCNMB4, KCNQ3, KCNQ5, KCNT1, KCTD1, KCTD12, KCTD8, KDM2B, KDM4B, KDM5A, KHDC1, KHDRBS2, KHDRBS3, KIAA0319, KIAA0319L, KIAA0513, KIAA0753, KIAA0825, KIAA0930, KIAA1217, KIAA1755, KIDINS220, KIF13A, KIF13B, KIF1B, KIF3C, KIF5A, KIF5B, KIF5C, KIFAP3, KIRREL3, KLC4, KLF8, KLHDC10, KLHL12, KLHL23, KLHL24, KLHL27, KMT2C, KMT2E, KMT5A, KMT5B, KNDC1, KRABD2, KRABD3, KSR2, KTN1, KXD1, L2HGDH, LAIR1, LAMA2, LAMA5, LAMTOR4, LARGE1, LARP1, LARS1, LASP1, LATS1, LCMT1, LCN15, LCOR, LDB2, LDHA, LDLR, LDLRAD4, LETMD1, LGI1, LGMN, LHFPL5, LIMCH1, LIMD1, LIN7A, LINC02210-CRHR1, LMF1, LMTK2, LMTK3, LONP1, LONRF2, LPP, LRFN5, LRIG2, LRP1B, LRP3, LRRC39, LRRC4B, LRRC4C, LRRFIP1, LRRTM4, LRSAM1, LSAMP, LSM12, LSM14A, LTBP3, LUC7L, LUC7L3, LUZP1, LYPD5, LYPLA1, MACF1, MACROD2, MADCAM1, MAGI1, MAGI2, MAGT1, MALT1, MAML2, MAP1LC3A, MAP2, MAP2K5, MAP3K10, MAP3K15, MAP3K5, MAP4K3, MAP4K4, MAP6, MAP7, MAP7D1, MAPK1, MAPK10, MAPK14, MAPK1IP1L, MAPK8, MAPK8IP1, MAPK8IP3, MAPKAPK5, MAPKBP1, MAPRE2, MAPRE3, MAPT, MARCHF2, MARCHF5, MARCHF7, MARK1, MARK3, MAU2, MBD5, MBNL2, MBOAT7, MBP, MBTPS1, MCCC1, MCEE, MCF2L2, MCM3AP, MCRIP1, MCTP1, MDGA2, MDM4, ME2, MEAF6, MED12L, MED13L, MED15, MED21, MED22, MED27, MED28, MED4, MEF2A, MEGF9, MEIS3, MESD, METTL14, METTL21A, METTL23, METTL25B, METTL2A, METTL2B, METTL5, METTL6, MFN1, MFN2, MFSD11, MFSD2A, MGA, MGAT3, MGST3, MIA2, MICAL3, MICOS10, MICU1, MICU2, MIGA2, MIIP, MINDY2, MINDY3, MIPOL1, MKKS, MKLN1, MKRN1, MKRN2OS, MLLT10, MLXIPL, MMD2, MMP16, MMP17, MNAT1, MOB3A, MOK, MON2, MORC3, MORF4L1, MORN1, MORN3, MPHOSPH8, MPHOSPH9, MPPED1, MPV17, MRAS, MRE11, MREG, MRI1, MRNIP, MROH1, MROH8, MRPL20, MRPL39, MRPL52, MRPS15, MRPS21, MRPS25, MRPS31, MRTFA, MRTFB, MSH4, MSI2, MSRA, MTA3, MTCH1, MTCH2, MTCL2, MTDH, MTHFR, MTMR12, MTMR14, MTMR7, MTRES1, MTUS1, MTUS2, MTX1, MTX2, MUC6, MXD1, MXRA7, MYADM, MYH10, MYO15B, MYO19, MYO1D, MYO9A, MYO9B, MYOT, MYRIP, MYT1L, MZT2A, N4BP2L2, NAA15, NAAA, NABP2, NAE1, NAIP, NALF1, NANOS3, NAP1L1, NAPA, NARF, NASP, NAV1, NAV3, NBEA, NBPF10, NCALD, NCAM2, NCBP3, NCEH1, NCLN, NCOA1, NCOA6, NDFIP1, NDOR1, NDRG1, NDRG3, NDST1, NDUFAF1, NDUFAF2, NDUFAF7, NDUFB1, NDUFB2, NDUFB7, NDUFS1, NDUFS2, NDUFS5, NEBL, NECTIN1, NEGR1, NEIL1, NEK5, NELFA, NELL1, NELL2, NEMF, NENF, NEO1, NFAT5, NFATC2IP, NFE2L2, NFIA, NFIC, NFX1, NFXL1, NFYC, NHEJ1, NIF3L1, NIM1K, NIN, NIPA1, NIPSNAP1, NIPSNAP2, NISCH, NKAIN2, NKAIN3, NKAP, NKTR, NLK, NLRC3, NME1-NME2, NME5, NMNAT1, NMRAL1, NMRK1, NOL10, NOL4, NOL4L, NOL7, NOL9, NOM1, NOMO1, NOP58, NOS1, NOSIP, NOVA2, NPAS3, NPEPPS, NPHP1, NPIPB11, NPIPB3, NPIPB4, NPIPB5, NPIPB9, NPY1R, NR3C2, NR6A1, NRCAM, NRDE2, NRF1, NRG1, NRG3, NRSN1, NRSN2, NRXN1, NRXN2, NRXN3, NSD1, NSD2, NSF, NSL1, NSMCE2, NSUN5, NSUN6, NT5C2, NTM, NTN5, NTRK2, NTRK3, NUCB1, NUDC, NUDT9, NUFIP2, NUMB, NUMBL, NUP133, NUP155, NUP210L, NUP214, NUP42, NUP43, NUP54, NUP85, NUP88, NUP98, NUPR1, NUS1, NVL, NWD1, NWD2, OAT, OAZ3, OCIAD1, ODF2, OGA, OGDH, OGT, OLFM2, OPCML, OPHN1, ORAI2, ORC3, ORC6, OSBP2, OSBPL1A, OSBPL6, OSBPL8, OSGEP, OSTF1, OTUD5, OXR1, P2RX6, P2RX7, P3H4, P4HA1, PABIR3, PACSIN1, PAFAH1B1, PAIP2, PAIP2B, PAK1, PAK3, PALM, PAMR1, PANK2, PAPOLA, PAPOLG, PAQR7, PARVB, PATJ, PCDH7, PCDH9, PCDHB15, PCDHB2, PCDHB9, PCID2, PCLO, PCM1, PCMT1, PCMTD1, PCNP, PCNX2, PCNX4, PCSK2, PCSK7, PDCD5, PDE10A, PDE12, PDE1A, PDE4B, PDE4D, PDE8A, PDE9A, PDIA3, PDK3, PDPK1, PDPN, PDS5A, PDS5B, PDXDC1, PDXK, PDZD2, PDZD7, PEAK1, PELP1, PEX11B, PEX13, PEX14, PEX16, PEX5L, PFAS, PFKP, PGAP2, PGAP3, PGAP6, PGBD5, PGK1, PGPEP1, PGS1, PHACTR1, PHC2, PHC3, PHF14, PHF20L1, PHF21A, PHF7, PHLPP1, PHTF1, PI4KA, PI4KB, PIAS1, PIAS2, PIAS3, PIGU, PIK3C3, PIK3CB, PILRB, PIP5K1A, PIP5K1C, PITPNC1, PITPNM2, PKD1, PKD2, PKN2, PKNOX1, PKP4, PLA2G10, PLA2G4C, PLCB1, PLCE1, PLCXD3, PLD3, PLD5, PLEC, PLEKHA5, PLEKHG5, PLEKHH1, PLEKHM2, PLPP1, PLPP7, PLTP, PLXDC2, PLXNA4, PLXND1, PNPLA7, PNPT1, POFUT3, POFUT4, POGZ, POLR2B, POLR2H, POLR3A, POLR3F, POM121, POM121C, POMT1, POMZP3, POU6F1, PPA1, PPA2, PPFIA2, PPFIA3, PPIA, PPIH, PPIL2, PPIL3, PPIP5K1, PPM1E, PPM1K, PPP1CA, PPP1CB, PPP1R12A, PPP1R12B, PPP1R14C, PPP1R16B, PPP1R2, PPP1R21, PPP2CB, PPP2R2B, PPP2R2C, PPP3CA, PPP3CC, PPP4R3B, PPP5C, PPP6C, PPP6R2, PPT1, PRCC, PRDM2, PREX2, PRKAG2, PRKAR1B, PRKAR2B, PRKCA, PRKCB, PRKCE, PRKCI, PRKD2, PRKG1, PRKRA, PRKRIP1, PRMT2, PRMT7, PROSER3, PRPSAP1, PRR12, PRR14L, PRSS51, PSMA5, PSMB3, PSMB5, PSMB7, PSMC4, PSMC6, PSMD12, PSMD13, PSMD3, PSMD4, PSMD7, PSME3IP1, PSMG2, PSMG4, PSPC1, PSPH, PTCD3, PTEN, PTK2, PTK6, PTPN11, PTPN14, PTPN5, PTPRA, PTPRD, PTPRG, PTPRN2, PTPRO, PTPRS, PTPRT, PTPRZ1, PUM2, PUM3, PURG, PUS1, PWP1, PWWP3A, PXMP4, QDPR, QKI, QRICH2, QTRT1, R3HDM1, R3HDM2, RAB10, RAB11FIP1, RAB11FIP3, RAB11FIP4, RAB12, RAB1A, RAB21, RAB2A, RAB3GAP1, RAB40B, RAB40C, RAB6A, RAB7A, RABEP1, RABEPK, RABGAP1, RABGAP1L, RABL2B, RABL6, RAD54L2, RALGAPA1, RALYL, RAMP1, RAP1GAP2, RAPGEF2, RAPGEF4, RAPGEF5, RAPGEFL1, RASA2, RASAL1, RASGRP4, RB1CC1, RBFOX1, RBFOX2, RBFOX3, RBM14-RBM4, RBM23, RBM3, RBM39, RBM6, RBMX2, RBPJ, RBX1, RCN2, RCOR1, RCOR3, RERE, RESF1, RETREG3, REV1, REXO1, RFLNA, RFXAP, RGL1, RGR, RGS12, RGS7, RHBDD2, RHBDF2, RHBDL2, RHBDL3, RHOT1, RHPN1, RICTOR, RIDA, RILPL1, RIMBP2, RIMS1, RIMS2, RIN3, RINT1, RIPOR1, RIPOR2, RLF, RMDN3, RMND5B, RNF10, RNF115, RNF149, RNF157, RNF170, RNF175, RNF185, RNF220, RNF24, RNF34, RNF38, RNF4, RNF41, RNFT2, RNPS1, ROCK2, RORA, RPAIN, RPAP1, RPAP2, RPH3A, RPL22, RPL27, RPL30, RPL34, RPL37A, RPP30, RPRD1A, RPRD2, RPS10-NUDT3, RPS29, RPS6KA2, RPS6KA5, RPS6KA6, RPS6KC1, RPS6KL1, RPS8, RPS9, RSL1D1, RSPH3, RSRC2, RSRP1, RTCA, RTN3, RTN4, RTN4RL1, RUFY1, RUFY2, RUFY3, RUNDC1, RYR2, SAMD12, SANBR, SARM1, SARS1, SASH1, SATB2, SBF2, SBK1, SCAF8, SCAI, SCAMP2, SCAMP5, SCAPER, SCARB1, SCD, SCIMP, SCRG1, SCYL2, SDCBP2, SDCCAG8, SDHB, SDHC, SEC14L1, SEC14L5, SEC24C, SEC31A, SEC61A2, SELENOO, SEMA4B, SENP5, SENP6, SEPTIN2, SEPTIN3, SEPTIN7, SERF1B, SERINC3, SERINC5, SETBP1, SETD3, SETD5, SETX, SEZ6L, SEZ6L2, SF3A3, SFI1, SFT2D1, SFT2D2, SFXN4, SGK1, SGK2, SGTA, SH2B1, SH2D3C, SH3BP2, SH3GL2, SH3GL3, SH3PXD2B, SHANK3, SHE, SHISA9, SHROOM4, SHTN1, SIK3, SIL1, SIMC1, SIPA1L1, SIPA1L3, SIRPA, SIRT2, SIRT5, SLC13A3, SLC17A5, SLC1A2, SLC20A1, SLC20A2, SLC22A23, SLC24A1, SLC24A2, SLC24A4, SLC25A12, SLC25A15, SLC25A16, SLC25A17, SLC25A18, SLC25A23, SLC25A25, SLC25A27, SLC25A29, SLC25A33, SLC25A42, SLC25A53, SLC26A4, SLC27A4, SLC27A5, SLC29A4, SLC2A3, SLC30A3, SLC30A5, SLC30A9, SLC35D4, SLC35E2B, SLC35F3, SLC35F5, SLC39A10, SLC39A11, SLC43A2, SLC44A1, SLC4A10, SLC4A8, SLC5A11, SLC5A4, SLC60A2, SLC6A11, SLC8A1, SLC8A2, SLC9A6, SLC9A7, SLF2, SLIRP, SMARCA2, SMARCA4, SMARCB1, SMARCC2, SMARCD3, SMCHD1, SMG6, SMN1, SMN2, SMPD4, SMYD3, SNAI3, SNCA, SNRNP35, SNRNP40, SNRPA1, SNRPD1, SNRPG, SNRPN, SNTB2, SNTG1, SNX1, SNX14, SNX19, SNX2, SNX22, SNX27, SNX30, SNX4, SNX6, SNX8, SNX9, SOBP, SOCS5, SOCS7, SOD1, SOD2, SOHLH1, SORBS1, SORBS2, SORCS1, SOX5, SP140L, SPAG16, SPAG7, SPAG9, SPARCL1, SPATA7, SPATS2, SPDYE1, SPDYE16, SPDYE17, SPDYE3, SPDYE5, SPECC1, SPG11, SPG7, SPHK2, SPIDR, SPIN1, SPIRE1, SPIRE2, SPNS1, SPNS2, SPOCK1, SPOCK3, SPRED2, SPRED3, SPRYD7, SPTAN1, SPTBN2, SPTBN4, SPTSSB, SRC, SRCIN1, SRD5A3, SREBF2, SRFBP1, SRGAP2, SRGAP3, SRM, SRP54, SRP9, SRPK2, SRRM3, SRSF12, SSBP2, SSBP3, SSH2, ST3GAL2, ST3GAL6, ST6GAL1, ST6GALNAC5, ST8SIA5, STAG3, STAT3, STAT4, STAU1, STEEP1, STK38L, STMN1, STMN3, STOX1, STRBP, STRN3, STRN4, STUM, STX2, STX5, STX8, STXBP1, STXBP5, STXBP5L, STXBP6, STYXL1, SUGP1, SUGP2, SUGT1, SULT1A1, SULT1A2, SUMF2, SUMO1, SUN1, SUPV3L1, SVIL, SVOP, SYMPK, SYN2, SYN3, SYNDIG1, SYNE1, SYNJ2, SYP, SYT1, SYT11, SYT16, SYT7, TAB1, TAB2, TACC1, TADA2A, TAF1, TAF1D, TAF6, TAFA5, TANC2, TANGO2, TAOK3, TAPBP, TARS2, TARS3, TASOR, TATDN1, TATDN3, TAX1BP1, TBC1D13, TBC1D20, TBC1D24, TBC1D32, TBCB, TBCE, TBP, TCF12, TCF25, TCF7L2, TCFL5, TCP11L1, TECPR2, TEF, TERF2IP, TET3, TEX29, TFAP2E, TFCP2, TFDP2, THOC1, THRAP3, TIAL1, TIAM2, TIMM23, TIMM44, TIMM50, TIMMDC1, TIRAP, TJP1, TLE2, TLN2, TM7SF3, TMA7, TMBIM6, TMCC1, TMED8, TMEM108, TMEM120B, TMEM130, TMEM132B, TMEM132D, TMEM138, TMEM145, TMEM14A, TMEM150C, TMEM161A, TMEM165, TMEM235, TMEM245, TMEM266, TMEM267, TMEM38A, TMEM41B, TMEM59, TMEM63B, TMEM67, TMOD2, TMOD3, TMPRSS9, TMTC4, TNFAIP1, TNKS, TNPO1, TNRC18, TNRC6A, TNRC6B, TNRC6C, TNXB, TOB2, TOGARAM1, TOM1L1, TOP1, TOP3A, TP53BP1, TPCN1, TPD52, TPD52L2, TPGS1, TPM3, TPM4, TPTEP2-CSNK1E, TRA2A, TRAF6, TRAPPC11, TRAPPC3, TRAPPC6B, TRIM13, TRIM50, TRIM61, TRIM66, TRIM9, TRIOBP, TRIP11, TRIP4, TRMT61B, TRMT9B, TRMU, TRNT1, TRO, TRPC1, TRPM7, TRPS1, TSC2, TSC22D2, TSEN2, TSGA10, TSHZ2, TSLIG1, TTBK2, TTC19, TTC21B, TTC28, TTC3, TTC39C, TTLL1, TTLL12, TTLL9, TUBA8, TUBB4A, TUBG1, TUBGCP2, TUBGCP3, TVP23A, TXNDC15, TXNL1, TYRO3, TYSND1, TYW1, TYW2, UBA1, UBA2, UBA3, UBAC2, UBALD1, UBASH3B, UBE2B, UBE2D2, UBE2D4, UBE2E2, UBE2G1, UBE2K, UBE2L3, UBE2O, UBE2R2, UBE3A, UBE3D, UBE4B, UBR2, UBR3, UBXN2A, UBXN4, UCK2, UFL1, UFSP2, UNC13A, UNC45A, UNC45B, UNC5D, UNC79, UNC80, UNK, UNKL, UPP1, UPP2, UQCRH, USF2, USF3, USP30, USP33, USP34, USP48, USP54, USP7, USP9X, UTP14A, UTP6, UXS1, VCPKMT, VDAC1, VGLL4, VHL, VIPR1, VOPP1, VPS11, VPS13C, VPS29, VPS35L, VPS36, VPS37B, VPS41, VPS45, VPS53, VPS8, VSIG10, VSNL1, VTI1A, VWA3A, WAC, WASF3, WBP2, WBP2NL, WBP4, WDFY3, WDPCP, WDR12, WDR19, WDR54, WDR59, WDR7, WDSUB1, WHAMM, WIPF2, WNK2, WNT5B, WSB1, WTIP, WWC1, WWC2, WWOX, XBP1, XKR4, XKR9, XPA, XPC, XPO1, XPR1, XRN1, YAE1, YAF2, YARS1, YBEY, YEATS2, YIPF4, YJU2B, YTHDF2, YWHAE, YWHAG, YY1AP1, ZBBX, ZBED4, ZBED5, ZBTB25, ZBTB4, ZBTB44, ZBTB46, ZBTB7A, ZC3H18, ZC3H3, ZC3H8, ZCCHC14, ZCCHC17, ZCCHC2, ZCCHC7, ZDHHC11B, ZDHHC14, ZDHHC16, ZDHHC20, ZDHHC21, ZDHHC4, ZEB1, ZEB2, ZER1, ZFAND2A, ZFAND3, ZFP30, ZFP90, ZFPM1, ZFR2, ZFYVE16, ZFYVE28, ZFYVE9, ZKSCAN1, ZMAT1, ZMYM2, ZMYND8, ZNF101, ZNF106, ZNF112, ZNF12, ZNF121, ZNF133, ZNF135, ZNF141, ZNF155, ZNF160, ZNF169, ZNF224, ZNF235, ZNF25, ZNF250, ZNF251, ZNF254, ZNF26, ZNF276, ZNF292, ZNF316, ZNF318, ZNF320, ZNF331, ZNF333, ZNF335, ZNF346, ZNF382, ZNF383, ZNF397, ZNF398, ZNF414, ZNF432, ZNF44, ZNF440, ZNF451, ZNF483, ZNF496, ZNF500, ZNF506, ZNF517, ZNF518A, ZNF519, ZNF529, ZNF540, ZNF554, ZNF555, ZNF557, ZNF584, ZNF586, ZNF594, ZNF598, ZNF609, ZNF610, ZNF621, ZNF626, ZNF638, ZNF69, ZNF70, ZNF706, ZNF708, ZNF710, ZNF721, ZNF765, ZNF774, ZNF793, ZNF814, ZNF83, ZNF839, ZNF84, ZNF846, ZNF875, ZNF91, ZNF92, ZNG1F, ZNRF3, ZP3, ZRSR2, ZSCAN1, ZSWIM6, ZYG11B, ZZEF1
Column: ALZ-21-e70452-s002.xlsx-Table_S6-Unnamed_6

Genes (1398): A2ML1, ABCA10, ABCA5, ABHD2, ABHD6, ABI1, ABI2, ABL2, ABLIM1, ABLIM2, ABR, ACADM, ACBD7, ACIN1, ACOT2, ACOX1, ACSBG1, ACSL3, ACYP2, ADAM19, ADAM22, ADAM23, ADAMTSL1, ADARB2, ADCY2, ADCY9, ADGRA1, ADGRB3, ADGRL1, ADGRL3, ADNP, AEBP2, AGAP1, AGAP3, AGBL4, AGBL5, AHCTF1, AHCYL2, AHI1, AK3, AK5, AKAP11, AKAP6, AKT3, ALG8, AMD1, AMZ2, ANAPC16, ANK2, ANK3, ANKDD1A, ANKFY1, ANKIB1, ANKRD11, ANKRD13C, ANKRD17, ANKRD24, ANKRD29, ANKRD30BL, ANKRD36, ANKRD36C, ANKRD46, ANKS1B, ANO5, AOAH, AP2B1, AP4S1, AP5B1, APC, APCDD1, APP, APPBP2, ARHGAP17, ARHGAP21, ARHGAP35, ARHGAP44, ARHGAP5, ARHGEF12, ARHGEF17, ARHGEF4, ARID4B, ARIH1, ARIH2, ARK2N, ARL10, ARL13B, ARL15, ARL17B, ARL5A, ARL6IP6, ARMH3, ARPC2, ARPP21, ARRB1, ASAH2, ASAP1, ASB3, ASIC2, ASPH, ASRGL1, ATF2, ATG14, ATG4C, ATL2, ATM, ATOSA, ATP13A2, ATP1A2, ATP2A2, ATP2B1, ATP2B2, ATP2B4, ATP6V1A, ATP8A1, ATP9A, ATPAF1, ATRNL1, ATXN1, ATXN2, AVIL, AZIN2, B4GALT5, BASP1, BAZ2B, BCAN, BCAS3, BCAS4, BCL11A, BCLAF3, BCR, BDH1, BICD1, BMAL2, BMERB1, BMP8A, BMPR2, BMS1, BNIP3L, BPNT1, BRCA1, BRD10, BRD4, BRWD1, BRWD3, C10orf90, C17orf67, C19orf12, C1orf159, C3orf49, C6orf62, CA13, CA5B, CABP1, CACNA1A, CACNA1B, CACNA1C, CACNA1D, CACNA1I, CACNA2D1, CACNA2D3, CACNB2, CACNB4, CACNG3, CACNG8, CADM1, CADM2, CADPS, CADPS2, CAMK1D, CAMK2A, CAMKK2, CAMTA1, CAND2, CAPZA1, CASP8AP2, CASTOR2, CBLN2, CBY1, CC2D1B, CCAR1, CCDC136, CCDC186, CCDC192, CCDC3, CCDC32, CCDC7, CCDC88A, CCDC90B, CCM2, CCND3, CCNY, CCPG1, CCSER1, CD47, CDC14B, CDC37, CDC42BPA, CDH18, CDH9, CDIP1, CDK13, CDK17, CDK5RAP1, CDK8, CDR2, CELA2B, CELF1, CELF2, CELF5, CENATAC, CENPA, CEP164, CEP70, CERK, CERS4, CERS5, CERT1, CES4A, CFAP161, CFAP74, CGRRF1, CHL1, CHN1, CHPT1, CHRNE, CHST1, CHST12, CHST15, CHST6, CHSY3, CHTOP, CLASP1, CLASP2, CLASRP, CLEC2L, CLIP1, CLIP2, CLK4, CLPB, CLSTN3, CMIP, CMTM4, CNGB1, CNN3, CNOT3, CNOT9, CNST, CNTN1, CNTNAP2, CNTNAP5, COG3, COG6, COL12A1, COL26A1, COMMD1, COP1, COX18, CPE, CPEB3, CPEB4, CPLX1, CPLX2, CPNE5, CPT1A, CRLF3, CRYL1, CSDE1, CSGALNACT1, CSMD1, CSMD3, CSNK1G3, CSPP1, CTC1, CTNNA1, CTNNA2, CTNND2, CTSA, CTSB, CTTNBP2, CUX1, CUX2, CWF19L1, CYB5B, CYFIP2, CYRIB, DAPK1, DAZAP1, DBT, DCAF16, DCAF6, DCAKD, DCLK1, DCLRE1C, DCPS, DDX25, DDX50, DDX55, DENND10, DENND4B, DENND5B, DFFB, DGKB, DHDDS, DHX34, DIP2C, DKK3, DLG1, DLG2, DLGAP1, DLGAP2, DLST, DMAC2L, DMD, DMTF1, DMXL2, DNAAF9, DNAJC5, DNAJC6, DNAL1, DNM1, DNMT3A, DOCK3, DOCK4, DPP10, DPP6, DPY19L2, DR1, DSCAM, DSCAML1, DTNA, DTNB, DTX1, DTX2, DUX4, DYNC1I1, DYNC2H1, ECHDC2, EEF2K, EFNA5, EFTUD2, EHMT1, EIF4B, EIF4G3, EIF5A2, ELAVL3, ELF2, ELFN2, ELL2, ELMO2, ELOVL7, ELP2, EML3, ENDOD1, ENTREP3, EP300, EPB41, EPB41L3, EPC1, EPHA6, EPS15L1, ERBB4, ERC1, ERC2, ERCC8, ESR1, ETFDH, EVI5, EVI5L, EVL, EWSR1, EXOC7, EXT1, FAF1, FAIM2, FAM120AOS, FAM163B, FAM168A, FAM168B, FAM171A1, FAM222B, FAM234A, FAM78B, FAM81A, FAM86B1, FBLN7, FBRSL1, FBXL12, FBXL17, FBXL2, FBXL20, FBXL5, FBXO11, FBXO27, FBXO42, FBXO9, FECH, FEZ1, FEZ2, FGF12, FGF13, FGF14, FKBP5, FKBP6, FKBP8, FMN2, FMNL2, FNBP1, FOCAD, FOXK1, FOXO3, FRG1, FRMD4A, FRMD5, FRMPD4, FRRS1L, FRYL, FTCDNL1, FUBP3, FUT2, FUT9, FXYD7, FZD3, GAB1, GABBR1, GABBR2, GABRB1, GABRB2, GABRB3, GABRD, GABRG3, GALK2, GALNT17, GALNT18, GARIN1A, GATAD2B, GBP4, GDAP1, GFOD1, GFRA2, GGA1, GIPC1, GLUD1, GLUD2, GMCL1, GNAQ, GNAS, GNG7, GNPNAT1, GNPTAB, GNPTG, GOLGA3, GOLGA4, GOLM2, GOLT1B, GON4L, GPALPP1, GPATCH8, GPBP1L1, GPCPD1, GPHN, GPI, GPM6A, GPM6B, GPR137B, GPRC5B, GRAMD1B, GRB2, GRIA1, GRIA2, GRIA3, GRIA4, GRIK2, GRIK5, GRIN2A, GRIN2B, GRIP1, GRK3, GRK4, GRSF1, GSTA4, GSTO2, H2AC6, H2AZ2, HABP4, HAGH, HAPSTR1, HARS1, HCN1, HDAC7, HDAC9, HEATR3, HECTD4, HECW1, HECW2, HERC1, HERC4, HERPUD1, HIC2, HIF3A, HLA-B, HLA-DQB1, HLA-G, HLCS, HMGB1, HNRNPF, HNRNPH1, HNRNPU, HP1BP3, HPS1, HS6ST1, HS6ST3, HSPA12A, HTR1E, HTR3B, HUNK, HYCC2, ICA1, ICA1L, IFT43, IGF1R, IL17D, IL1RAPL1, IL3RA, ILDR2, IMMP2L, INO80, INPP4A, INPP5B, INTS8, IPO5, IQCJ-SCHIP1, IQSEC1, IRF2BPL, ITFG1, ITGB8, JAK1, JAZF1, JCAD, JMJD1C, JPH3, KALRN, KANSL1, KANSL1L, KAT2B, KAT7, KATNAL2, KAZN, KCNAB2, KCNB1, KCNC3, KCNH7, KCNIP4, KCNJ3, KCNMA1, KCNQ5, KCNT1, KCNT2, KCTD1, KCTD12, KCTD16, KHDC1, KHDRBS3, KIAA0232, KIAA0319, KIAA1549, KIAA1549L, KIAA1958, KIF13A, KIF1B, KIF3A, KIF5C, KIRREL3, KIZ, KLC1, KLF11, KLHL21, KLHL23, KLHL27, KLHL32, KMT2E, KPNA5, KSR2, L2HGDH, LARGE1, LARP1B, LARS1, LATS1, LCOR, LDB2, LDLRAD4, LFNG, LHFPL4, LHFPL6, LHPP, LIN52, LIN7C, LINGO2, LMTK1, LNPK, LONP1, LPIN2, LRCH3, LRFN2, LRFN5, LRIG2, LRP1B, LRP4, LRRC37B, LRRC4B, LRRC4C, LRRC7, LRRC75A, LRRFIP2, LRRN2, LRRTM4, LSAMP, LUC7L, LZTS2, MACF1, MACROD2, MAGI2, MAP1B, MAP2K2, MAP3K3, MAP3K5, MAP7, MAPK1, MAPK10, MAPT, MARCHF7, MARK1, MAST4, MAVS, MBD5, MBNL2, MBOAT7, MBTD1, MCC, MCCC1, MCPH1, MCUR1, MDGA2, MDM4, MECP2, MED13, MED15, MED21, MED25, MED4, MESD, METTL16, METTL4, METTL6, METTL8, MFGE8, MFSD11, MFSD12, MGAT3, MGAT5B, MIA2, MICAL3, MICU1, MICU2, MINDY2, MIPOL1, MKX, MLIP, MLLT10, MLLT3, MLXIPL, MMP16, MMS19, MNAT1, MON2, MORF4L1, MORF4L2, MORN1, MORN3, MOSMO, MPHOSPH8, MPHOSPH9, MPLKIP, MPND, MPPE1, MPV17, MRAS, MRE11, MROH1, MRPL42, MRPS16, MSI2, MSL2, MSRA, MTHFD1L, MTMR10, MTMR3, MTMR7, MTUS2, MYH10, MYO5A, MYO6, MYT1L, N4BP2L2, NAA16, NAALAD2, NAE1, NALCN, NALF1, NAP1L1, NAPEPLD, NAV3, NBAS, NBEA, NBPF12, NBPF9, NCALD, NCAM2, NCKAP1, NCOA1, NCOR2, NCS1, NDFIP1, NDFIP2, NDRG3, NDST1, NECAB1, NECTIN1, NECTIN3, NEGR1, NEIL1, NEK5, NELFA, NEU1, NF1, NFATC3, NFYC, NIM1K, NIPAL2, NKAIN2, NKAP, NKTR, NLGN1, NLK, NME5, NMNAT2, NOL4L, NOL9, NOM1, NOS1, NPAS2, NPAS3, NPEPPS, NPIPB13, NPIPB4, NPL, NPRL3, NPTN, NR1D2, NR1I3, NR2C1, NRCAM, NRF1, NRG2, NRG3, NRP1, NRXN1, NRXN3, NSD1, NSD3, NSUN4, NT5C2, NTRK2, NTRK3, NUCKS1, NUFIP2, NUMB, OCIAD1, ODF2L, OGA, OGDH, OLFM1, OPCML, OPHN1, OPRD1, ORC2, ORC3, OSBP2, OSBPL5, OSBPL8, OTUD7A, PADI2, PAFAH1B1, PAQR7, PARP8, PBX1, PCDH9, PCLO, PCMTD1, PCSK7, PCYOX1L, PDC, PDCL, PDE10A, PDE1A, PDE2A, PDE4B, PDE4D, PDE4DIP, PDE8A, PDP2, PDS5A, PDS5B, PDXK, PDZD2, PDZRN3, PECAM1, PELP1, PER3, PEX26, PEX5L, PFKP, PGAM5, PGAP2, PGBD4, PGBD5, PGM2, PHACTR1, PHACTR3, PHC3, PHF12, PHF14, PHF7, PHIP, PHLDB2, PHTF2, PI4KA, PIAS1, PIK3C2A, PIP4K2A, PIP4K2B, PIP5K1A, PITPNA, PKD2, PKNOX2, PLA2G4C, PLCB1, PLCL1, PLEKHA1, PLEKHA2, PLEKHA5, PLEKHH1, PLIN4, PLOD1, PLPP1, PNPLA3, PNPO, POGZ, POLR2F, POMT2, POU6F1, PPFIA1, PPFIA2, PPFIBP1, PPIG, PPM1E, PPM1K, PPM1L, PPP1R10, PPP1R12A, PPP1R12C, PPP2R2B, PPP2R5C, PPP3CB, PPP3CC, PPP4R2, PPP4R3A, PPP4R3B, PPP6R2, PREPL, PRICKLE2, PRKACB, PRKAG2, PRKAR2B, PRKCA, PRKCB, PRKCE, PRKRIP1, PRKX, PRMT7, PRMT8, PROSER3, PROX1, PRPSAP1, PRR14L, PRRC2C, PRSS23, PRSS51, PRXL2A, PSD3, PSMB2, PSMD12, PSMD13, PSME3IP1, PSME4, PSPC1, PTBP2, PTGES3, PTK2, PTPN11, PTPN12, PTPRA, PTPRD, PTPRG, PTPRJ, PTPRK, PTPRT, PUM2, PUM3, PURB, PURG, PUS7, PXK, PXYLP1, QDPR, QRICH2, R3HDM1, R3HDM2, RAB11FIP3, RAB1A, RAB2B, RAB40B, RAB40C, RAB6A, RABEP1, RABGAP1, RABGAP1L, RAD54L2, RAD9A, RALGAPA1, RALYL, RAMP1, RANBP3, RANBP3L, RANBP9, RANGAP1, RAP1B, RAPGEF1, RAPGEF4, RAPGEF5, RAPH1, RASAL1, RASGRF1, RASSF8, RBAK-RBAKDN, RBFOX1, RBFOX2, RBFOX3, RBM14-RBM4, RBM26, RBM4, RBM6, RC3H1, RCOR3, RERE, RFPL2, RFX2, RFX3, RGCC, RGL1, RGPD8, RGS20, RGS6, RGS7, RHBDL2, RHOT1, RIMBP2, RIMS2, RMDN3, RNF115, RNF14, RNF144A, RNF149, RNF152, RNF170, RNF216, RNF220, RNF24, RNF34, ROBO2, ROCK2, RORA, RPAP2, RPE, RPL31, RPL37, RPP14, RPS4Y1, RPS6KA2, RPS6KC1, RPS6KL1, RRP7A, RTN1, RTN3, RTN4RL1, RUFY1, RUFY3, RUNX1T1, RUSC2, RYR2, S100PBP, SACM1L, SAMD12, SAMD8, SANBR, SARM1, SARS1, SASH1, SCAI, SCAMP5, SCARA3, SCIMP, SCLT1, SCN1B, SCN8A, SDHC, SEC14L5, SEC31A, SELENOO, SEMA3C, SEMA4D, SEMA5A, SENP6, SERHL2, SESN1, SESTD1, SETD2, SETDB2, SETX, SFMBT2, SGCE, SGK1, SGMS1, SGSM1, SH2D7, SH3GL2, SH3PXD2A, SHC2, SHISA9, SHOC1, SIPA1L1, SIRPA, SIRT2, SKI, SKIC8, SLAIN1, SLC12A2, SLC17A7, SLC1A1, SLC1A3, SLC22A5, SLC23A2, SLC24A2, SLC24A4, SLC25A12, SLC25A16, SLC25A23, SLC25A27, SLC25A33, SLC30A4, SLC30A6, SLC31A2, SLC35B4, SLC35D4, SLC35E3, SLC35F3, SLC35F5, SLC38A3, SLC39A11, SLC4A10, SLC4A7, SLC4A8, SLC60A2, SLC66A2, SLC68A1, SLC7A6, SLC8A1, SLC9A6, SLC9A7, SLCO4A1, SLFN11, SMAD3, SMAD4, SMAP1, SMARCA4, SMARCB1, SMARCD3, SMC2, SMPD4, SMYD3, SNAP91, SNED1, SNF8, SNTG1, SNX27, SOD2, SORBS1, SORBS2, SORCS1, SORCS3, SORT1, SOS1, SPARCL1, SPATA6, SPATA7, SPATS2, SPATS2L, SPDYE17, SPIDR, SPIN1, SPIRE1, SPRED1, SPRED3, SPRYD7, SPTBN4, SQSTM1, SREBF2, SRP9, SRPK1, SRPK2, SRRD, SSH2, ST3GAL6, ST6GALNAC3, ST8SIA5, STAG3, STAM, STAMBPL1, STARD13, STARD3, STK25, STOX2, STRBP, STRN, STRN3, STX10, STX12, STX1A, STX4, STXBP1, STXBP5, STXBP5L, SUCLA2, SULT1A1, SULT1A2, SV2B, SYMPK, SYN2, SYN3, SYNE1, SYT1, SYT11, SYT2, SYT7, TACC2, TADA2A, TAF1, TAF13, TAF15, TAF1D, TAFA1, TAFA2, TAFA5, TANC2, TAOK1, TARS3, TATDN1, TBC1D22A, TBC1D24, TBC1D5, TBP, TCEANC2, TCF12, TCP11L1, TENM2, TENT2, TERF2IP, TET3, TEX29, TFCP2, TFDP2, TFRC, THAP4, THRB, TIAM1, TIAM2, TIMM23, TIMM50, TIMP2, TJP1, TLK1, TLN2, TM2D1, TMED4, TMEM108, TMEM132B, TMEM132D, TMEM14A, TMEM178B, TMEM192, TMEM229B, TMEM44, TMEM59, TMEM67, TMTC1, TNFRSF1A, TNK2, TNPO1, TNRC18, TNRC6A, TNRC6B, TNRC6C, TOM1L1, TOM1L2, TOP1MT, TOP6BL, TOR1AIP2, TPCN1, TPD52L1, TPD52L2, TPPP, TRA2A, TRAF1, TRAF3, TRAK1, TRAP1, TRIM37, TRIM66, TRIM9, TRIP12, TRIP4, TRMT61B, TRMT9B, TRPA1, TRPM7, TSC1, TSGA10, TSLIG1, TSPAN14, TTC19, TTC39B, TTC5, TTC7B, TUBA8, TUBGCP5, TUT4, TXNDC15, TXNL1, TYRO3, TYW2, UBAP1L, UBAP2, UBE2D3, UBE2G2, UBE2K, UBE2R2, UBE4B, UBFD1, UBOX5, UBR1, UBR2, UGCG, UNC5A, UNC5D, UNC79, UPF2, UPF3A, UPK2, URGCP, URI1, USP10, USP33, USP34, USP48, UVRAG, VAPA, VCAN, VCPKMT, VEZT, VGLL4, VMP1, VOPP1, VPS13A, VPS26C, VPS35L, VPS36, VPS37B, VPS39, VPS45, VPS51, VPS54, VPS8, VSNL1, VTI1A, VWA8, WAC, WASF1, WASHC2A, WDPCP, WDR17, WDR20, WDR48, WDR7, WDR88, WNK1, WNK2, WNT2B, WSB1, WWOX, XIAP, XPOT, XYLT1, YAF2, YIPF4, YWHAE, YWHAZ, YY1AP1, ZBED5, ZBTB1, ZBTB16, ZBTB35, ZC3H8, ZCCHC24, ZDHHC11, ZDHHC14, ZDHHC20, ZFAND3, ZFPM1, ZFR, ZFR2, ZFYVE21, ZFYVE28, ZKSCAN1, ZMAT4, ZMYM2, ZMYM4, ZMYND8, ZNF121, ZNF124, ZNF138, ZNF175, ZNF235, ZNF248, ZNF25, ZNF250, ZNF251, ZNF26, ZNF267, ZNF268, ZNF292, ZNF318, ZNF320, ZNF346, ZNF429, ZNF432, ZNF44, ZNF440, ZNF480, ZNF483, ZNF497, ZNF500, ZNF506, ZNF518A, ZNF528, ZNF529, ZNF554, ZNF562, ZNF573, ZNF586, ZNF589, ZNF609, ZNF623, ZNF626, ZNF644, ZNF706, ZNF708, ZNF717, ZNF718, ZNF721, ZNF737, ZNF785, ZNF786, ZNF787, ZNF793, ZNF84, ZNF880, ZNG1E, ZNRF3, ZSWIM6
Column: ALZ-21-e70452-s002.xlsx-Table_S7-Unnamed_6

Paper: PMC12238832 (part 4 of 11)
